Paper: PMC7565814
Gene lists read by software from the paper's tables and supplementary files (Rummagene). Names were converted to human gene symbols, whatever the organism studied; row order is not kept.

Column: 12967_2020_2550_MOESM1_ESM.docx-0-Transcript
Caption: reaction (qPCR) was performed. Due to limitations in RNA quantity, qPCR was performed on **1**  Additional file 1: Table S1. Primers used for qPCR
Genes (12): CDH2, GPR15, PDE9A, CD163, ZBTB16, GAPDH, CYP1B1, PTGDS, C1QL1, HES4, HPRT1, GPI

Column: 12967_2020_Article_2550.nxml--Gene
Caption: training cohort, which were used to create models with 4 machine learning algorithms. Table **2**  The 37 transcripts selected for classification model trainingAccAC011380.1C1QL1†CCDC42BCEP295NL†CERS4†CLP1DCUN1D1EIF4EBP3FLT1GBGT1†GPR15†GPR157GTF2BHBBHIST1H4EHIST2H2ABISY1KIAA1324KIAA1614LOC100129697LOC105377284LRRN3†MFSD6LMORC3MTRNR2L1NECAB1NEIL3PDCD10PGM5RFFLSDCBP2SMIM8SYPTGS1†TMC4USF1UTY
Genes (26): NECAB1, ELAPOR1, PDCD10, TMC4, CFAP73, MFSD6L, RFFL, KIAA1614, PGM5, EIF4EBP3, MORC3, CLP1, UTY, H2AC21, H4C5, SDCBP2, SYP, USF1, ISY1, SMIM8, NEIL3, DCUN1D1, HBB, GTF2B, GPR157, FLT1
